Paper: PMC11259940
Gene lists read by software from the paper's tables and supplementary files (Rummagene). Names were converted to human gene symbols, whatever the organism studied; row order is not kept.

Column: main.nxml-Table_2-Gene
Genes (5): DGKQ, GLDC, IDUA, SLAMF9, TMEM175

Column: main.nxml-Table_5-Gene; mmc2.xlsx-Table_S4-Table_S4_Differential_expressions_of_candidate_pathogenic_genes_in_other_autoimmune_and_neurological_diseases; mmc2.xlsx-Table_S5-Table_S5_Expression_level_of_candiate_pathogenic_genes_by_cell_types_from_the_BioTuring_Single-cell_gene_expression_database; mmc3.pdf-9-Table_5
Genes (11): CDH4, DCTN1, DGKQ, DIRAS1, GLDC, GNG7, IDUA, ME1, SLAMF9, SLC39A3, TMEM175

Column: mmc2.xlsx-Table_S2-Unnamed_1
Genes (8): DGKQ, DIRAS1, GLDC, GNG7, IDUA, SLAMF9, SLC39A3, TMEM175

Column: mmc2.xlsx-Table_S3-Table_S3_Significant_associations_between_candidate_pathogenic_genes_with_other_autoimmune_and_neurological_diseases
Genes (7): CDH4, DGKQ, GLDC, GNG7, IDUA, ME1, TMEM175
